Paper: PMC11148476
Gene lists read by software from the paper's tables and supplementary files (Rummagene). Names were converted to human gene symbols, whatever the organism studied; row order is not kept.

Column: zrae032_supplementary_data.docx-6-Gene
Genes (60): ABO, ARHGAP15, BDNF, BMPR1B, C1QTNF7, CACNA1G, CACNB2, CALCA, CALCB, CCL18, CCL20, CCL23, COL3A1, CRISPLD2, CTAGE1, CUTC, CWC27, DISP2, EDEM1, EFEMP1, FADD, GDNF, GFRA1, GPR158, GTPBP1, HAS2, HLX, IFIT1, ISG15, LAMB4, NT5C1B, PCSK5, PHOX2B, PIAS1, PPP1R16B, PTPRC, RASAL3, RBKS, RET, RHOU, RPRM, S100A10, SASH3, SLC25A28, SLC35F3, SLC4A1, SNX24, SPINT2, TACR1, TACR2, TNFSF15, TNRC6B, TRPS1, UBL4B, UBTF, UNC50, VTN, WDR70, WNT4, ZBTB4
